Paper: PMC6008053
Source: Rummagene, which extracts columns of genes from supplementary tables. Genes are given as human symbols even where the study used another organism, and not in the table's order.

Column: elife-34202-fig5-data2.xlsx-Supp_Table_7-Unnamed_10
Caption: the spliceosome, the ribosome, the nuclear pore complex, and the ATP synthase (Figure 5B–E; **Figure 5—source data 2**)  Half-lives of constituents of the ribosome, ATP-synthase, spliceosome and nuclear pore complex
Genes (20): EFTUD2 LSM7 PHF5A PPIH PRPF31 PRPF38A PRPF8 SF3B1 SF3B3 SF3B5 SMU1 SNRNP200 SNRNP40 SNRPA1 SNRPB SNRPB2 SNRPD1 SNRPD2 SNRPD3 SNRPF
